Paper: PMC8300729
Gene lists read by software from the paper's tables and supplementary files (Rummagene). Names were converted to human gene symbols, whatever the organism studied; row order is not kept.

Column: antibiotics-10-00770.nxml--Unnamed_0
Caption: scaled eepR response (eepR − control)/|(WT − control)| was also calculated (Table 5 and **Table 6**)  Twenty-five genes with the lowest scaled eepR values (i.e., relatively little effect of WT, relatively large decrease by eepR)Gene SymbolNUFIP2ZFP36L2TUFT1PARD6BGPR157ARPC5LJUNDUSP6CD274EGR31555897_atCHMP1BFHL2E2F7SLC2A14 /// SLC2A3PHF13JAG1SERTAD1KIAA0907SOS1C16orf72RND3SMAD7ADAMTS6FZD7
Genes (23): SOS1, JAG1, ZFP36L2, CHMP1B, NUFIP2, SERTAD1, RND3, DUSP6, FHL2, SMAD7, ADAMTS6, ARPC5L, TUFT1, FZD7, E2F7, PHF13, JUN, CD274, GPR157, HAPSTR1, KHDC4, EGR3, PARD6B
